Gene lists read by software from the paper's tables and supplementary files (Rummagene). Names were converted to human gene symbols, whatever the organism studied; row order is not kept.

Genes (24): VGF, CNTN1, LAMC1, LIG3, THY1, TMED4, RAB5C, SEMA3A, CDC42, PSMA3, SFRP1, STXBP1, LAMA5, HGF, RAC1, YWHAB, MFGE8, LDHA, HNRNPL, ITGA1, BAIAP2, SYT4, CLTC, RAC2
Column: ALZ-21-e70591-s002.docx-0-Extracellular_exosome

Genes (31): GSN, HSP90AA1, EHD1, ANXA1, ACTN1, ANXA5, GDI2, CLIC1, ANXA2, ENO1, HSPA5, EZR, GPI, GNAI2, FLNA, AHCY, ACTB, CLTC, ANXA11, ANXA6, ACTN4, FASN, C3, EEF2, CAP1, EEF1A1, CFL1, GAPDH, ANXA7, HSP90AB1, EIF4A1
Column: ALZ-21-e70591-s002.docx-1-Gene

Genes (27): RAB7A, YWHAZ, PFN1, PRDX2, KPNB1, PGAM1, RAB10, YWHAQ, VCL, VCP, PPIA, PGK1, PKM, YWHAB, YWHAE, HSPA8, IQGAP1, RAP1B, YWHAG, PRDX1, TPI1, TUBB4B, LDHB, MSN, PDCD6IP, LDHA, MYH9
Column: ALZ-21-e70591-s002.docx-1-Gene_1

Genes (1963): YKT6, FKBP8, OBSL1, SNAPIN, PSMC6, MACIR, UBXN7, XPO1, ZNF638, C12orf57, NCSTN, MCM2, UTP11, USP7, AFF4, SF3A3, KIF2A, RCN2, GTPBP1, RER1, RBM42, ACTR2, TCF25, DCX, BRCA1, NDUFB8, GNAI1, MAT2A, RPS28, INTS6, PMPCA, VDAC2, FAF2, PELP1, NDUFB3, VCL, NAT10, ATAD1, MLH1, PSMA3, NCAM1, HK1, ZNF408, CWC25, PPIG, NKAP, TAF2, SRSF10, RBMX2, LZTS1, PSMB4, CBX3, CACNA2D1, WDR1, SNW1, PCNT, PDCD4, ATP5PD, KRAS, SLU7, C19orf53, ACP1, COMT, PRP4K, UBE2M, NSMCE3, AKAP9, GAP43, COX5B, SLIT3, LARP1, HYOU1, MDH2, PSAT1, MDH1, EXOC1, COMMD8, NUP210, ERCC6, E4F1, MRPL10, UQCRB, DDRGK1, GOLGA2, CPSF1, LARS1, SFXN3, GPATCH4, PLS3, MPP3, UPF3B, MYH9, SBF2, AFG3L2, TBC1D10B, TNPO3, FAM76A, APMAP, UCHL5, GTF3C2, MTPAP, SNRPD2, UQCRC1, PLIN3, CNTN1, PCF11, PFN1, SMG6, OSBPL3, KRT2, PTGES3, CFAP20, CCNK, SH3BGRL, DAB2IP, KIF23, CRK, MRPL24, ATP2A2, DYNC1LI2, GID8, SEC16A, GNB1, MRPL30, DUSP11, CCT8, DDC, SLC25A5, RPL14, KARS1, RPS27, RDX, BCLAF1, TOMM70, ATP1B3, DRG1, CACNA2D2, PRDX3, SCAMP1, CAPZA2, CHGB, VANGL2, MED14, SFRP1, FAM162A, ACBD3, COX6A1, MELK, LGALS8, MRPS15, ZGPAT, POM121C, SNX4, SLC3A2, BCCIP, ESYT1, CAMSAP2, FH, DIDO1, TMX3, RAB1A, CKAP4, DNM2, SMU1, RPL34, ZMYM4, THEM6, TFPI2, VPS26A, EIF3I, GNB4, SRSF5, ARHGAP23, LTN1, ARGLU1, PPP2R5E, ZNF768, SEC63, CCT7, SLIRP, MCM6, ILF2, PSMD4, OTUD3, CAPNS1, ELP3, CCT4, DLAT, RNF2, CHCHD3, ASF1B, SKP1, CBR1, CKAP2, PPIL1, PPIB, NPEPPS, SSB, LSM14A, CCP110, HMGN2, CCT3, DBT, USP21, RPS24, LRRFIP2, ATP6V1C1, LSM2, CLUH, DYNC1H1, WDR24, NSFL1C, GSN, RIOX1, RPS15, TFAM, CNN3, NOM1, DYNLRB1, PPP1R12A, GEN1, IQSEC2, AGAP1, CD59, GPATCH1, ZNF451, TCOF1, XRCC5, UROD, PXDN, ASPM, DDOST, GDAP1, NT5E, LUC7L, ACSL1, NUP153, GNPDA1, SCCPDH, GRSF1, SLC2A1, PTPN1, BRSK1, C11orf96, MAPRE1, RAB35, CLTA, SPICE1, IQGAP1, CENPV, SYNE2, CLIP2, LSM14B, CHMP1A, GNAZ, IARS2, APP, HADHB, RABL6, RP2, RNH1, BUD13, USO1, SEC31A, TWF2, P4HB, CYB5R1, ARHGEF2, SMYD3, SLC25A6, SAMM50, PPP1R9B, SDHB, MRPL14, GMPS, TCF4, CCDC47, REEP3, CTSC, GAPDH, SNRPB2, SPTBN1, MORF4L1, ERH, FAU, AK2, TPM4, DCTN2, ELOC, CPT2, EIF2B1, CNTFR, C1orf35, TFIP11, TES, BUD23, GTF2F1, DHX37, SLC25A4, CS, PSME2, EIF2A, TEX10, TPR, RPL18, STT3B, RAB1B, PAK1IP1, WDR46, AHCY, PRPF6, GLO1, PRKAR2B, UBTF, INF2, RRAS, PPP2R1A, ZKSCAN4, PLEKHH3, PLCB3, SDF2, RPL27, CPD, AP2M1, FASN, MYH10, DHX8, PNMA8B, DST, PPT1, FADS2, HELLS, DNAJC8, PSMB6, ELAVL4, PRCP, MRPL4, DBI, GPD2, ESF1, ALYREF, MAGOHB, MNAT1, STMN2, MUS81, COPE, CCDC86, MRPS9, CDK9, SEC61B, ARHGEF40, RPL7, CACTIN, PLEKHO1, STOML2, LSM4, MED21, NDUFAB1, PUF60, LIMCH1, PPIL3, CLASP2, CALU, LIG3, PSMD13, TARDBP, DLK1, RTN4, SRP68, EMG1, TBCA, RPUSD3, PTRH1, TUBB3, WWC3, NSUN4, HNRNPA0, NDUFV2, DOCK11, SAP18, TCEANC2, SH3BP4, EMC2, MTCH2, PRIM2, SYNPO, TCAF1, GLS, YTHDF2, MAP3K20, DPYSL4, LGALS1, XRN2, ZNHIT6, FTSJ3, TRMT6, SYNJ2BP, CCNT2, C2CD2L, ACAT2, L1CAM, AARS1, SCP2, EDC4, ATP7A, RRP36, SERPINH1, COX4I1, DNAJC11, CCNL1, ETV3, GOLPH3, RBP1, BANF1, GLRX3, PLEKHA5, SF3A1, DAD1, SLC1A5, DOCK6, HACD3, TIMP3, PFDN2, ATP6V1H, TXN, ATP5F1D, MAGI1, GSTP1, CNOT1, YES1, WWP2, CDK17, NT5DC2, FARP1, KTN1, ELAVL3, RIMS1, SYT1, SUPT16H, SLC25A3, CACYBP, TMED4, SNU13, PNO1, DDX23, MTMR1, GTPBP6, GPNMB, FARSB, RPL31, OFD1, HTATSF1, CMAS, HSPA12A, OGFOD3, SCAF1, COPS3, MAP9, MYO6, PSMD14, HNRNPAB, CCM2, IGF2BP3, AURKB, PARP2, CBX4, NDUFS2, S100A6, UTP18, C1QBP, KPNB1, SRSF7, USP5, VEZF1, PSMA5, MIF, MPHOSPH10, NIPSNAP2, JUP, NAP1L1, HACL2, SCFD1, RPS13, MAP4K4, RPL4, VAPA, RALGAPA1, RPL9, GNAQ, KHDRBS1, RAB6A, HNRNPA3, CASP3, NUDC, INTS3, MRPS31, AKR1A1, STK24, HINT1, SRPRA, LMAN2, CALD1, NUFIP1, CCT5, CDK5, FTH1, ANP32A, NXT2, UBAP2L, ARPC2, PSMD7, PGRMC1, AP1B1, CARS1, PRPF38A, HGF, DCAF13, GATAD1, EIF2B3, ERP29, NDUFA6, ALDOA, DRAP1, RPUSD4, YIPF5, MRPL41, STRAP, TIPRL, ACAD9, ACTN1, HADHA, CENPU, FERMT2, RSRC1, RBM8A, SYT4, MAST1, PCNA, SF3B4, MSH2, GPRIN1, COPS6, SRSF1, DAP3, PACSIN3, UBQLN1, ACTN4, PTGES2, EPB41L5, PAPSS1, ENAH, DNAJA2, PATZ1, DAXX, SF3B3, ESYT2, MARK4, ARHGDIA, NKIRAS2, EMC7, ATP5F1B, UCHL1, CLTC, CLIC1, CLPTM1L, USP39, SS18L2, BLVRA, ISOC1, SORD, RPS19, NAA50, GTF2B, PKP2, TEDC1, DDX21, CAD, ATP13A1, DNAJB1, MAST3, NOLC1, CARM1, NUSAP1, HSPH1, NDUFA10, MYO9A, SPTBN4, EBP, CNTNAP1, MYO18A, PRKRA, STAU1, HOXC4, IFRD2, MYO1C, TUBGCP2, PTCD3, RELL1, DTYMK, PNPLA6, ABCD3, WARS1, CCT6A, NAXE, RPL24, PC, SLC25A1, CDC42BPB, KATNA1, MAPT, RPL37, HNRNPL, DDX24, DHX15, NUP50, FUBP1, RBM25, CDK2, HDGF, LSM6, COPB1, UBE2V2, IMMT, UFL1, NOP9, RALA, SSR1, TRMT61A, HNRNPH3, RPL30, MED1, PGD, ARHGAP36, TRMT10C, TOMM20, TRAP1, DDX55, SPAG5, ABCE1, ARPC3, MRPS22, ECH1, GRAMD1A, TPD52L2, RACK1, RPL12, CCDC14, KIDINS220, AXIN1, DBH, MRM3, EIF3D, APEH, PLEC, SRP72, CSNK1A1, MGP, RPL21, SF3B1, SRRM1, PDCD2, GNAI3, JAKMIP1, REEP5, PPIA, CKB, ABCB1, GLCCI1, PFAS, HNRNPUL1, CHMP4B, RTN1, RAP1B, RFC2, UBA1, RPS12, CADPS, PIMREG, KIFC1, PRR12, EIF2S2, KCMF1, TRIM2, GFM1, MORF4L2, NUMB, DDX28, RPS23, STIP1, PRDX2, MYL6, MDK, SAP30BP, EHD1, PSME3, PTK7, RPS29, APOB, PRRC2C, MAGED2, LARP4, BAG2, GART, ARHGEF10L, PHB1, DDAH1, PPA2, SAE1, PIR, PITPNB, PRKD2, DYNC2I2, H1-0, ZNF24, RBMX, LAMB1, LSM12, WDR87, BRIP1, MRPL40, HERC2, RPL23, PRXL2A, RFC5, GSTM3, ATP6V1E1, MAP4, PRDX4, CUL3, DDX18, GNAO1, TARS1, FOXM1, RPL32, ATIC, PEBP1, ACSL3, NMT1, THOC6, CCT2, NIFK, PFN2, ZNF281, HSP90AB1, FAM117B, DNAJC6, CCDC137, CCAR2, TRIM46, LAMTOR5, NCAPD3, DNAJC14, LRRC47, PARD3, ABRAXAS1, RBFA, TMA16, RFC3, LUC7L2, ARF5, ALDH7A1, RUVBL1, PRKDC, RPA3, SSR4, RRP1B, VAPB, MTCL1, MICU1, RGS12, EIF2AK2, TPI1, NOC3L, FXR1, RHOT2, CASC3, MPRIP, RNPS1, DYRK1A, NEFM, NRBP1, RP9, UBA6, PDCD10, NOP53, FUBP3, ERP44, PGM1, STMN1, RPL19, PSAP, CETN3, RBM15B, CDK5RAP3, RPS19BP1, RHEB, DNAJB11, QDPR, TOP1, MRPS35, NDUFA8, LAMC1, CYGB, PAICS, SOD1, TMSB4X, EMD, EPB41, MYH14, U2AF1, ATP5F1A, SVIL, ANP32E, TXNL4A, LMNB2, LRRC59, TFB1M, HSPA5, GNL3L, LIMA1, HLTF, REEP6, ATAD3A, SAMD1, KIF1C, TRPT1, CDC73, FSCN1, TMEM214, NDUFV1, DHX40, TCP1, PTPA, DNAJC10, OCRL, FARP2, SEH1L, YWHAQ, PCM1, ISYNA1, CHGA, CRKL, LSM5, RASAL2, UBQLN2, TXNL1, NDUFS1, SART1, FBXL6, GPATCH2L, GNL2, NUDT21, LAMTOR1, YWHAH, FAM120A, GSR, SMC3, PRPF19, AP2A2, LAMA5, ANO6, TCERG1, NOL9, VAT1, MCTS1, PPP3CA, UBE2I, MCTP2, SRSF9, TAGLN3, CORO2A, EIF3F, ERC1, TCP11L1, SEC24C, PPA1, SMC2, CRABP1, NUCLEOLIN, PSMA6, RPL36, SHPRH, ADRM1, PDS5A, KLF16, DOCK7, RPL36A, DYDC1, PDIA6, ANXA5, HDGFL2, FN3KRP, MMS19, PSMB5, MRPL22, PDIA3, PAXBP1, YRDC, KPNA2, EIF2S1, PSMB7, EIF2B2, ALCAM, MELTF, FIP1L1, PDCD6, COXFA4, EEF1G, FAM76B, POLR1D, SPTBN2, SNRPA1, NEDD1, PRPF3, GNL3, AP1M1, HGS, TAF8, SNAP23, DNAJC9, NDUFA5, STT3A, PPP1CA, ASCC3, HMMR, PCYOX1, HNRNPA2B1, ACTBL2, PPP2R5C, BLMH, LRPAP1, STRA6, TXNDC17, DNAJB6, RALGAPB, ARL6IP5, MSI2, NDUFB6, AIMP2, INA, PSMD12, SYNPO2, LARP7, G6PD, SRGAP1, TOMM40, SREK1IP1, SNRPD1, RPL35A, PTBP1, TSR3, RNPEP, CDCA8, NUTF2, MAP7D3, SUGT1, RAN, PPIH, RAB5C, ZC3HAV1L, XRCC1, RPS11, FKBP4, DPYSL2, SACM1L, ATP6V1B2, STAT1, FAM50A, RO60, TAGLN2, NDUFB10, MRPL50, PRRC2A, POLD1, FEN1, TUBB4A, DHX38, ADH5, DPYSL5, OCIAD2, FKBP9, TRMT2A, PES1, ROCK2, RPN1, GTF2I, GOT2, NEK9, EIF4A3, PDXK, KIF14, RBM14, PSIP1, ZBTB10, CDC42, IMPDH2, NDUFA12, SPCS2, EIF6, ALDH2, FDPS, MRPS12, SLC25A11, PSMC4, DHPS, CORO7, MARCKSL1, ECHS1, PALM, PALM3, MANF, CNST, LTA4H, RPL15, DYNLT1, MRPL15, MICAL1, CUL1, U2SURP, DACT3, CBX6, DCLK1, ME2, PSMA1, RPL35, PSMD6, PSMC1, NDUFB9, RPA2, IDH1, PDCD5, PRKCI, SNRPE, DLG1, HSD17B10, CTNNA2, PSMD3, TUBB8, THAP11, CHERP, ASF1A, PPP1R35, SENP2, NOP16, DENND2B, UBLCP1, FAM32A, SYT2, CENPE, DHX9, SSRP1, PRPF8, PSMB1, KHSRP, CSNK2A2, COX7A2, MYBBP1A, OSBPL7, CCNL2, LAP3, ACTR3, USP14, NUFIP2, TMCC3, OSBPL6, LONP1, ELOA, RNF41, PRPF31, NOL12, MARCKS, ZNF593, ARL8A, MFAP1, MRPL17, ZBTB5, APRT, USP6NL, ALDOC, HEXIM1, GTF2H4, PSMD1, EMC1, GPX7, CASK, IMP3, GDI1, ACTG1, SNAP25, NME1, RSBN1L, BABAM2, RPS4X, H1-4, CCDC106, SNRPD3, SEC13, POTEE, COPA, ATP1B1, KIF13B, MRPS27, KLF13, UPF1, HNRNPDL, GTF3C4, ATXN2L, PGK1, LBR, GSTO1, PACS1, CYTH1, LMAN1, PDS5B, MRPL47, NHSL3, FDXR, RFTN1, PAFAH1B1, RPL10A, SH3GLB2, DMD, DKK1, SGPL1, LRPPRC, GKAP1, DOCK1, ATP6V1A, FMR1, GNA13, CRYZ, PSMC2, YARS1, NDUFS8, MLLT1, MAP7, ETF1, PDE12, PRC1, MCM7, CAPZB, SIRT7, VARS1, CANX, TRIM28, SBF1, TFB2M, RPLP2, NAP1L4, RRP7A, DDX19A, AFAP1, FKBP3, INCENP, SORL1, ELAC2, PLRG1, MRPL16, PSMD11, BRD9, PWP1, THRAP3, MLEC, SNIP1, HNRNPD, PRKAR2A, MPG, PDE3A, CSNK1G2, JAK1, NDUFB4, NOL7, RIMS2, DDX27, PSMA4, DNM1L, HMGN3, TP53INP2, TPM1, RPL7L1, H1-5, RSBN1, PSMD8, RPLP1, ILF3, EIF4A1, LLGL1, SFMBT2, PCYOX1L, NGDN, SLTM, RBIS, OGT, SLC25A22, SNX2, AKR1B1, PPID, ENKD1, GNG2, EEFSEC, SART3, NLN, RPL11, CCNY, PPFIA1, SRPRB, AP3B1, CDK13, FKBP2, TPT1, FMNL2, RBM15, RPL22, BRI3BP, EIF5B, ACAT1, MED4, ARVCF, HOXD8, IPO4, OPA1, LRCH2, PSMB3, CTNNB1, ARHGEF17, UTP3, CCNT1, PRPF40B, CYC1, CAMSAP1, RRP12, CCDC59, MTMR2, DNAJC19, RPS14, HSD17B11, RPS10, MAPKAP1, SCARB2, CSTB, YBX1, NES, HEATR3, LUZP1, ZNF219, HNRNPH1, GBA1, PON2, LRCH4, MRPS23, DBN1, CETN2, CAPN1, ZC3H18, EIF3B, ABCF1, BAIAP2, GNG12, VWA8, PCBP2, MYL12B, RTTN, PRPSAP2, GPS1, MAPRE2, BZW2, SRPK1, UPF2, MRPL44, CAMKV, ANXA6, PGAM5, ELOB, RAVER1, NNT, CLK2, PRKCZ, EIF4E, ISG20L2, CDH2, SLC25A13, TMED9, EXOC5, YWHAG, GATD3, CKAP5, H1-2, ABI1, PLPBP, SUCLG1, PREB, G3BP2, CPSF4, UACA, TMT1A, ALDH16A1, LSG1, DHX57, GON4L, RACGAP1, RPN2, ZC2HC1A, PABPC4, PPP1CC, SEC61A1, CLASRP, RARS1, PGAP1, RANBP1, RAI14, GTF2H3, EIF5, VDAC1, PMVK, CRIP2, LYN, NTHL1, SNRPA, RING1, TMOD2, U2AF2, RBM6, DBNL, LASP1, RPS7, DLST, MEPCE, PCGF2, ERF, PSMA2, GET3, PYGB, RAB11FIP1, GPATCH8, MACF1, PPP6R3, DARS2, SPCS3, BCAS2, CLK3, RNMT, ACOT9, FTO, PPHLN1, SMNDC1, SFXN1, CDK12, DYNC1I2, RBM17, RBM26, RBBP7, FIZ1, SLX9, TIAM1, ANK2, TAOK1, PGRMC2, KAT7, CYCS, DDAH2, ATL3, GNA11, MRPL46, RPL22L1, SCARF2, BTF3, CAPZA1, SRI, TM9SF4, AP3D1, ECT2, ZMPSTE24, MRPL1, NME4, AP2A1, RAB11B, RICTOR, ESD, RPL37A, ERLIN2, SON, PPP2R1B, RAB7A, COPS4, PSMB2, MRPL53, TTYH3, MINK1, ADD3, CDK7, ASAH1, TANC1, IPO5, EIF3M, ATP1A1, NDUFS7, VPS45, CTPS1, SERPINB6, AATF, IPO9, HMBS, RFC4, USP16, RPS3A, CYFIP1, GTF2E2, VBP1, FHOD1, ERCC3, MYO1B, ALKBH5, MYCBP, NACAD, NSUN5, AHSA1, PLOD1, CAP1, SYNCRIP, ATP6V0D1, SRP54, SNX1, NCKAP1, AHNAK, GAB2, CPSF7, ERCC2, OCIAD1, TSSC4, ERGIC1, NARS1, UGDH, TSN, RANGAP1, HNRNPK, LIN7C, SYDE1, UPF3A, HSPA1B, VDAC3, RRP1, PEF1, HP1BP3, ARHGEF1, UFSP2, PFKL, TXLNA, SSBP1, CTNNA1, MICU2, USP10, SLC25A10, LAMP1, DHX30, CDS2, CEP164, SRP14, NPM1, TYK2, MRTO4, CCDC124, PDIA4, UBE2Q1, LYPLA2, ADD2, TUBA1B, BABAM1, TFRC, DNAJC13, FAM111B, TOLLIP, EPRS1, PPP6C, TBL2, NOA1, MCM4, RPL23A, SEMA3A, CPNE1, KIF21A, PQBP1, ITGA1, EIF3L, ADGRL2, HSPB1, MTDH, APEX1, MTCL2, DHX16, TSLIG3A, FAR1, STK39, NDUFA13, MCM5, SDC1, MRPS34, RECQL4, TKT, TLN1, FLOT1, CAAP1, TOR1AIP1, SCPEP1, CEP170B, ARPC5L, SET, COX6C, PSMA7, HSPD1, EDC3, NOSIP, BRCC3, CDK6, PRPF40A, GTF2F2, NONO, SURF4, BID, RAB14, PGM2, ENO2, VCP, UBA5, ITGB1, PA2G4, DPM1, ACTR1A, RPL13, CYB5A, RAD23B, PYCR2, SRGAP2, ZNHIT3, LTV1, TSR1, SLC4A7, AKR7A2, RAB2A, AGPS, BDP1, PRDX5, UTY, C2CD4C, REEP4, DLG5, SYT11, STX12, PFKM, OAT, SOAT1, BASP1, RIOK1, ZNF787, IMP4, TEDC2, MED17, TMX4, SND1, PRMT5, RTL1, CYB5R3, SACK1D, IRS2, SNX3, SCAMP3, RAB10, CIRBP, FBXO28, ADSS2, ADAMTS19, TMEM160, TMCC2, PRKCSH, PPFIBP1, CAPN5, RPS25, DIS3, DARS1, IDH2, RPL26L1, SNRPF, RPL6, CBX2, NUDCD1, NSF, LDHB, SKIC8, ACO2, VGF, BAX, CPSF6, PAK2, COX7B, KLC2, DAPK3, PAFAH1B2, TJP2, SCRIB, TWF1, CDC37, ACOX1, VPS4B, REXO1, EWSR1, CNP, HEATR1, GLB1, PEPD, LAMP2, LSM3, CUL2, TRIP13, KNSTRN, EME1, SEC23B, PRDX1, ERI1, ERO1A, RPS18, CTSD, ELMOD2, IGF2R, WDR48, PBXIP1, RCC2, PARP1, SF1, PRSS12, NOL10, XPNPEP1, XPO7, LSAMP, PARK7, NAV2, SGTA, CRMP1, THYN1, RPL5, COPB2, CORO1C, CPT1A, KLHDC4, JPT1, NOP58, TALDO1, TUBB6, ATP5F1C, NUCB1, ZCCHC17, YTHDC1, PSMC3, ETFA, HAT1, UBR4, KLF12, KPNA3, FXR2, MIOS, TMOD1, PKN3, DDX1, VTA1, WDR77, SF3A2, CPNE3, PLEKHA6, ANKRD26, HADH, PABPN1, HM13, ENO1, FBXO11, GNB2, POLDIP3, NOL6, GFPT1, CENPQ, CAPRIN1, N4BP2, SIPA1L3, ARHGAP1, BTF3L4, LANCL1, DEPDC1, CALR, ZNF598, MTREX, ADAM22, ELAVL1, HSPA8, NAMPT, RIOK2, CD2BP2, KIF2C, HSPA9, BIRC5, CAND1, COPS5, FAF1, TRIP12, ZKSCAN1, HASPIN, HMGB2, RPL18A, CDC20, CTSB, ABCF2, BYSL, ASNS, PRDX6, OGDH, PPIP5K2, DIMT1, ARL3, CRIPT, PPP1CB, ATP6V1G1, GLG1, WBP11, TMPO, EXOC4, NSUN2, SCRN1, METTL17, SEC22B, GTPBP10, RAB11FIP2, EEF2, GTF2H1, TPP2, THY1, MAZ, HDAC2, RBBP4, PLCB4, ZC3H15, DDB1, PREP, H1-6, RPS21, DDX56, NDUFA7, TRIO, NT5C2, TM9SF2, SRPK2, SNRPG, KATNB1, HDLBP, FHOD3, PPIL4, HMGN4, CFL1, PSMC5, POGLUT3, RPL28, PHF6, SPOUT1, PPP2R2A, MARK3, TBCE, COPS2, BAP1, H3C15, RPS20, MTX2, GRB2, KIAA1549, TRIM3, TXNDC12, AP1G1, RPA1, PSME1, RPL38, UTP14A, FSD1, WDR59, TRMT112, NIPSNAP1, HSPA4, TSPYL5, OXSR1, SFPQ, LGALS3BP, ACOT7, OTUD4, LDHA, MARK1, CSE1L, TNPO1, MKRN2, NXF1, SLC25A24, DDX41, GNG8, YY1AP1, RECQL, LETM1, CEP170, NDUFS5, SMARCA5, KIF5C, RPS16, TXNRD1, UIMC1, SPTY2D1, PTRH2, UBQLN4, KNOP1, ERBIN, EEIG2, UQCRC2, LLGL2, GOSR2, PTPN21, TBCB, FLII, DDX17, BUB3, CPSF3, PLD3, HSPBP1, PNN, TNS3, BCAP31, SEPHS1, IMPA1, DLD, CLGN, RAP1GAP2, ACAA2, TERF1, RDH11, ATXN10, MFGE8, IPO7, ODF2, NUDT5, DDX39B, DPYSL3, DEK, NACA, HCFC1, HSD17B4, DHX35, NASP, PABPC1, MTHFD1, XRCC6, RTRAF, DUT, RPS6, NEFH, TECR, ANP32B, EIF4G1, RALY, PHC2, H1-10, SDHA, PAFAH1B3, ARPC1B, EEF1A2, EED, VIM, HNRNPF, IQGAP3, CIAO1, PRR11, MYO5C, NDUFS4, MYL6B, RPS8, RPS5, COX5A, PRKD3, ACADVL, QPRT, GIGYF2, PDHB, TMED10, MRPS26, CLASP1, CEP68, PHRF1, BPI, GTPBP4, SNRNP200, SMC4, HERC5, PITRM1, AIFM1, RPL8, DDX6, IQSEC1, CDC5L, YWHAB, TAOK2, RPL29, ALKBH2, RPL17, NENF, ATP5PO, GDI2, ZNF316, FABP5, BAG1, COL18A1, CHMP2A, CBX8, HMGA1, NAPA, RBM3, UTP15, SH3PXD2A, MYO5A, PRPF4, AGRN, PHB2, NOB1, RUVBL2, FUS, HUWE1, UBA2, UGGT1, AIMP1, TUFM, EIF2B5, MRPS7, YPEL1, PPM1G, RTCB, PCBP1, PDAP1, ATP5PF, GGH, SSR3, XPO5, DCAF7, REEP2, CLINT1, NDUFA9, RPS9, MYADM, YWHAZ, NFYA, RPS3, DNAJA3, INSM2, GPX1, PTDSS1, GANAB, NSD2, FLOT2, RFC1, MRPL34, ALDH18A1, COPG2, IST1, NEK1, CLIC4, SDAD1, HPRT1
Column: ALZ-21-e70591-s001.xlsx-SILAC_All_hits-Unnamed_5

Genes (90): DPYSL3, CHGA, ABCB1, ATAD1, EEF1G, RTTN, MAP4, PGK1, LDHA, NCAM1, CKB, NACAD, DLST, SNAP25, AURKB, STIP1, DYNC1H1, MFGE8, EPRS1, IGF2BP3, AHNAK, CAD, ARHGAP36, CLTA, HLTF, CPT1A, YWHAG, TPI1, BAG2, PRC1, NDUFAB1, UCHL1, KTN1, CLTC, AIMP1, HSD17B11, SEMA3A, ATP6V1A, ITGA1, CAPRIN1, RARS1, DHX9, PRKRA, GDAP1, TMED4, NIPSNAP1, ATP6V0D1, LIG3, SPAG5, ATP6V1B2, ACTR1A, MAP9, MDH2, PSMD13, HNRNPA2B1, TJP2, MTCH2, PFN1, TOP1, YWHAB, MYO6, PABPC4, SF3A3, MRPS23, SLC25A24, ESF1, CDK5RAP3, CDC42, BAIAP2, OGDH, EIF4A1, DARS1, ACTG1, ERLIN2, XPO1, PSMD4, HGF, PPFIBP1, KARS1, AIMP2, EMC1, NMT1, LRPPRC, RACGAP1, SLC25A22, DLD, ALDOA, PARP2, MRPL17, LARS1
Column: ALZ-21-e70591-s001.xlsx-Clone_59_changed_interactome-Gene_names

Genes (93): SYT4, MAGOHB, DCX, NUFIP2, ERI1, ARHGAP36, PPP1R9B, NDUFA12, SYNPO2, ADAM22, ALKBH5, LAMA5, THRAP3, SAP18, MYO5A, FIP1L1, LAMC1, KIF14, PDS5B, AURKB, VGF, SFRP1, MEPCE, CSNK1G2, SLIT3, ESYT2, MAP9, MTCL1, FHOD3, YWHAB, THY1, ERH, RIMS1, NAV2, SRSF7, MYBBP1A, YES1, EPB41L5, SRSF5, POM121C, SH3PXD2A, PSMA3, SLC4A7, MRPS23, BCLAF1, H3C15, HDGFL2, C2CD2L, HNRNPL, PGAM5, PNN, AXIN1, ADD3, RIOK1, MPRIP, EIF4A3, ABCD3, SCRIB, CNTN1, NOLC1, RAB5C, PCGF2, SVIL, GLG1, CHERP, RPA1, PARP2, SRSF1, YTHDC1, PLEKHO1, RALA, ZBTB10, PABPN1, INSM2, BANF1, MFGE8, TFPI2, TMCC3, IQSEC1, SEMA3A, FAM76B, TRIO, THOC6, DDX27, SRGAP1, LLGL2, SRSF10, PRMT5, ADAMTS19, CLK2, RAI14, LARP7, ABI1
Column: ALZ-21-e70591-s001.xlsx-Clone_76_changed_interactome-Gene_names

Genes (565): IVL, DDOST, IDH1, HSD17B10, STS, MIF, ANXA4, GNAI2, YWHAG, LYZ, HNRNPDL, PKM, CAP1, PDLIM5, HADHB, RPN1, RPS4X, GM2A, SOD1, NT5C3A, H1-3, FLG, PRKCSH, RPL6, ATP5F1D, HSPD1, CAPNS2, CTSB, AK1, GDPD3, ATP5F1B, HK1, RAB25, P4HB, LOC102723407, ALOX12B, HNRNPU, VDAC2, CLIC1, RTN4, MDH1, FGB, APRT, NIPSNAP2, ANXA8, HNRNPA0, NPEPPS, FTH1, TSPO, A2ML1, OTUB1, PSMB5, XRCC6, AHNAK, RRBP1, RAN, DLAT, ATP5PB, ATP5MK, RPL18A, FGA, GLUD1, YWHAQ, COL1A1, SPRR3, QSOX1, IL36G, GANAB, EEA1, TMED7, GH1, H3-7, CPB2, CSTB, LTF, GK, MAPK3, ALOXE3, ACP3, CALM3, GGH, HADHA, CYCS, PRDX6, HSP90B1, EEF1B2, HEXB, ITIH2, TMEM43, C3, YWHAE, FLNB, RAB11B, PSMB2, PRDX2, ASAH1, CTSH, KPRP, RAP1B, TYMP, FLG2, ACTC1, ALDOB, ABHD12B, CARD18, PCYOX1, COX4I1, SCGB1D1, RPL10, APOA1, ATP6V1A, SNRPD1, PSMB1, S100A7, RPS9, PRR4, FASN, CDA, ANXA2, SLC25A5, HARS1, PPL, CAPN1, FAH, CS, NUDT5, MYO18A, GNB3, SERPINB2, ABCD3, DHCR7, DCXR, EIF5A, HBD, ALDH7A1, RHOC, YWHAZ, LAMP2, DTD1, PRDX1, SIGMAR1, VCP, HSD17B4, NCSTN, IL34, UGDH, SQOR, MUCL1, DMBT1, ALDH1A1, CSTA, NACA, CA6, FGG, ORM1, ANXA6, HNRNPK, PIP, NUTF2, ACTR3, PGK1, GOT1, RPS20, EHD1, SNRPD3, LCN2, CTTN, TPT1, ANXA3, RPS3, EIF4A1, ACAA1, ACOT7, LRG1, ASL, GPD1, NPC2, GPNMB, S100A16, PLBD1, PDHA1, COX5A, NEU2, EMD, RPL23, UQCRFS1, PSME1, DYNC1H1, GARS1, GOT2, HSP90AB1, LCN1, HSP90AA1, AMY1A, SDR9C7, RACK1, PDIA3, TGM3, KLK7, HSPA5, B2M, ME1, SERPINA12, ACTB, DCD, TF, YWHAB, TUBB, ARHGDIB, SET, HPX, DDX3X, CFI, NIBAN2, FCGBP, ARPC1A, KPNB1, TCN1, RPS15A, NUDCD2, CRYAB, RPS26, SERPINB1, MDH2, CAPG, DLD, DPYD, CLTC, DECR1, ARPC5, TRIM29, LGALSL, ECHS1, RPS3A, ENO1, TPP1, BHMT, CFB, TPM1, SERPINB8, PPIB, PLD3, SSR1, CYB5A, HRNR, TALDO1, RPIA, CORO1A, PLA2G4D, CLIC4, AHCY, LMNA, PSMB7, PRSS3, SPRR2F, HAL, DSP, S100A14, SULT2B1, LAMP1, PSMB6, TADA2B, MYH9, SDCBP2, SOD2, ACSL1, PGM1, FHAD1, PDCD6, SERPINB4, PEBP1, PTBP1, H2BC12, DPYS, CTSD, TRIM25, PYGL, CNN2, SPRR2D, PSMD14, RPL22, POF1B, LDHB, RAB10, SCGB2A1, CTSC, CST4, PSMB3, ALDH2, DSC2, MUC7, TPM4, CRABP2, MT-CO2, H2BC11, NCCRP1, TGM1, FLNA, SBSN, S100A11, MNDA, H1-5, EIF3B, PCCB, ASPRV1, C4A, EEF2, HSPB1, BTN1A1, ANXA7, SAA4, LACRT, APEH, RO60, RPL31, FAM25G, PKLR, EIF6, HADH, TECR, SERPINA1, MGST2, SNRPD2, PRDX5, LXN, SCPEP1, GDA, SFPQ, CANX, AZU1, NAGK, ACAT2, CTSV, RPL30, PCCA, CFL1, NME1, TUBA4A, NDUFA13, SPRR4, RPS11, TAGLN2, SFN, S100A3, CALR, EPRS1, IQGAP1, IL1RN, PKP3, S100A2, ALDH8A1, ZG16B, VDAC3, ELANE, SPP1, NAMPT, APOC3, SDR16C5, CRNN, TST, RNH1, SND1, PRTN3, LDHA, PIGR, SPRR1B, ACOX1, TUBB4B, COX6C, HMOX1, HBB, SPTAN1, RPL7A, CREG1, PSMB4, LCP1, S100A8, FSCN1, DMKN, DSTN, HEBP2, S100A12, ACP1, VCL, SERPINB3, RAP1GAP, ATP5F1A, ECM1, PSMA2, VDAC1, PSMA7, ITIH4, PGD, ALDH9A1, TMED10, RAC2, YOD1, RPS25, TUBA1B, ATP6V1B2, RAB7A, PPIA, RPS27A, NPM1, PSMB8, VIM, CORO1C, EPPK1, DSC3, GSDMA, ALAD, SERPINB5, CLIC3, HSPA8, EEF1A1, SSR4, CDSN, PPP1CA, GSTP1, EZR, CST6, MYL12B, KLK10, CAT, VPS52, CALML3, GLRX, HNRNPA2B1, DYNLL1, IDE, PSMA5, S100A9, RAB14, JUP, OTC, TREX2, PSMA3, RPS16, RPS8, CLU, HNRNPM, MAL2, GPI, RAB1A, RPL35A, PPP1R13L, SEMG1, LAP3, TM9SF3, PPP2R1A, PCBP1, LYPLA1, SCGB1D2, CAPZA1, SCGB2A2, CAMP, SERPINB12, SNRPB, PNP, AOX1, PHB1, PLS3, IMPA2, ANXA11, DPP7, CTSG, PSAP, HP, NME2, GGCT, ACADVL, LMNB1, RPS2, WDR1, DSG1, TET3, TOLLIP, S100P, S100A6, PARK7, PDCD6IP, GDI2, PSMA1, FABP5, EVPL, TGM5, HSPE1, SERPINA3, ARPC2, SYPL1, ALDH1L1, TTR, ARL8A, ACTR2, S100A10, CAPZB, ACTN1, PFN1, PKP1, CPNE3, SERPINB13, PLEC, CPA4, CALML5, MPO, HSPA1B, EBP, GSS, BLVRB, AZGP1, CPS1, RPL7, KPLCE, SYNGR2, CKAP4, PLA2G4E, MYH14, TPI1, ARSF, RNASE7, ARPC4, CAMK2D, COPB2, ACAA2, APMAP, ACTN4, ARG1, TKT, VPS35, LGALS3, CASP14, APCS, LORICRIN, ERO1A, HNRNPC, MYL6, PSMA4, MYL1, JCHAIN, APOA2, GSN, G6PD, APOD, SERPINB7, MSN, TXN, GLUL, HMGCS2, BLMH, COL1A2, ANXA5, S100A7A, CTSA, PURA, TMED9, DSC1, LGALS1, PSMA6, GBA1, PGAM1, SERPINA9, XRCC5, GAPDH, TPM3, ANXA1
Column: ALZ-21-e70591-s004.xlsx-Protein_list-Gene_Symbol

Paper: PMC12421412
